Paper: PMC5896174 (part 5 of 6)
Source: Rummagene, which extracts columns of genes from supplementary tables. Genes are given as human symbols even where the study used another organism, and not in the table's order.

Column: mmc4.xlsx-Table_S4-Unnamed_78
Genes (84): ABCC1, ADRB1, AGPAT2, ALG1, ANKRD17, ARHGAP30, ARSB, ARSD, ASPSCR1, ATP1A1, ATRX, BANP, BMP2K, BRMS1L, C5orf24, CCDC15, CCNT1, CDK11B, CEACAM6, CENPO, CKAP5, CLSTN1, CNNM2, DNAJC11, DNASE1L1, DPP3, EHMT1, ELMO2, FAM156B, FASTKD4, FBXL17, FBXW7, GPAA1, GRB2, GRIPAP1, HERC3, HSPBP1, IKZF1, IL6R, LOC102724197, MBTPS1, MLC1, NBPF14, NBPF3, NCAPH2, NFATC2IP, NOL6, NUP37, ODF2, ONECUT2, OTX1, PALM2AKAP2, PATZ1, PCK2, PHYKPL, PKP4, PPP2R3B, PRMT2, PXMP4, QKI, RAD21, RBPJ, RET, RPS6KB2, RREB1, SAMHD1, SDHA, SEC22C, SLC25A36, SLCO4C1, SPG7, SPRING1, SPTBN1, SWAP70, TCF20, TGM4, TMEM259, USP22, USP32, VAC14, VARS1, WRNIP1, ZC3H11A, ZEB2

Column: mmc4.xlsx-Table_S4-Unnamed_79
Genes (294): ABHD17B, ACKR4, ACOX2, ACSL1, ACTR3, ADA2, ADCY6, ADD3, ADGRL3, AFTPH, AGPAT1, ALOX5AP, AMMECR1L, AMY2A, ANTXR1, ANXA4, AP1AR, AP4E1, APOBEC3F, ARID5B, ARTN, ASIC1, ATM, ATN1, ATP13A2, BAIAP2, BCL6, BLNK, BLVRB, BUB3, C11orf71, C4orf46, CA11, CACNA2D4, CALHM6, CAPZA1, CARD6, CASP7, CCDC25, CCDC69, CCL2, CCZ1, CD164, CD36, CDC5L, CENPH, CENPW, CHAC2, CHI3L1, CIART, CISD1, CLTC, CNOT8, CNRIP1, COL6A1, COPZ2, CSTF2T, CX3CR1, CYBB, CYP1B1, CYRIB, DCTN4, DENND6A, DIAPH3, DMAC2L, DMWD, DNAJC1, DNM1, DUSP8, EAF1, EIF3C, EMC10, ENTREP3, EPAS1, EPHB1, ERGIC1, ERGIC2, EVI2A, F11R, FAIM, FAM162A, FANCI, FARSB, FBXO4, FBXO46, FCHO1, FGFR1OP2, FLI1, FMOD, FNIP2, FRG1, FTH1, FXR2, FYB1, FZD6, GABBR2, GALNT3, GCLC, GLRX2, GNG7, GTF3C6, GTPBP8, HACD4, HDAC4, HIPK2, HOXA10, HSPA4, ICA1, IDH3A, IER3IP1, IFI16, IFI27L2, IFT25, IL18RAP, ITGAM, ITGB7, JAZF1, JUP, KCND1, KDELR1, KIR2DL3, KIZ, KPNA2, LMNB1, LMO2, LMTK3, LRFN3, LRP5, LRRC17, LTB, LY96, MALT1, MAPK7, MAPKAP1, MCTS1, MDK, MED23, MEGF8, MIEN1, MIMS2, MSMO1, MSTO1, MTRES1, MYL9, MYO1E, MYOZ1, NAP1L1, NARS2, NCF2, NFIX, NIPBL, NKX2-2, NLGN2, NMI, NPM2, NPTX1, NR2C1, NT5E, NUCKS1, NUDCD2, NXT2, OFD1, ORAI3, OSBPL8, PABIR2, PACS1, PALLD, PAPLN, PCDH20, PCYOX1L, PDE4D, PERP, PICALM, PIK3AP1, PIK3C3, PIK3CG, PKM, PKN2, PLAA, PLEKHA4, PLEKHH1, PLEKHO1, PLPP7, PLSCR1, PLXNA3, PM20D2, PNPLA8, POLD1, POLR2K, PPFIA4, PPM1M, PRDM1, PRKCI, PRR22, PTGES3, PTMA, PTPRO, PYROXD2, RABGAP1L, RAP1B, RBM7, RBX1, RCBTB2, REV3L, RGS2, RINL, RNASE6, RNASEH2B, RNF166, RNF213, RPL14, RPL23, RPL27A, RPL7, RPL7A, RPLP1, RPS11, RPS23, RPS24, RPS28, RPS6KA2, SACM1L, SALL4, SART3, SBDS, SEC24D, SEC31B, SEMA6A, SEPTIN11, SERINC3, SEZ6, SFI1, SIRT1, SIRT2, SLC10A3, SLC25A51, SLC2A3, SLC5A8, SLFN12, SMIM12, SNAI1, SNAP23, SP110, SREK1, SRSF10, SRSF11, STARD3NL, STRN4, SUCNR1, SUMO2, SYAP1, SYNJ1, SYT15, TAF9, TAPT1, TFAP2A, TIMM8B, TMEM167A, TMX3, TOGARAM1, TPBG, TRAPPC10, TRAPPC9, TRG, TRIM56, TRMT10C, TSLIG3A, TSR3, TUBA4A, TUBD1, TXNDC9, TXNL1, UBA5, UBA6, UQCRH, USP49, UTP3, VKORC1, VPS50, VPS9D1, WIPF1, WSB1, WSB2, WWC3, YEATS4, YIPF5, YWHAG, ZCCHC24, ZNF14, ZNF140, ZNF385A, ZNF600, ZNF75A, ZNF91

Column: mmc4.xlsx-Table_S4-Unnamed_80
Genes (303): ACAP2, ACBD5, ACTG1, ACTR3B, ADGRL3, AGPAT2, AKAP9, ALG1, AMACR, AMFR, ANAPC1, ANKRD17, ANKRD46, AR, ARFIP1, ARHGAP30, ARPC4, ARRDC4, ASB3, ASPSCR1, ATAD3B, ATF4, ATP1A1, ATP2A2, ATRX, BANP, BCLAF1, BMP2K, BMP8B, BRD10, BRI3BP, BRMS1L, C5orf24, CAPZB, CASP9, CCAR2, CCDC137, CCDC15, CCM2, CCNYL1, CCT7, CD276, CDK10, CDK11A, CDK11B, CDK2, CDK5RAP3, CDK6, CDKAL1, CELF1, CHMP6, CKAP5, CLSTN1, CNN2, CNNM2, CNOT1, CNOT4, COG8, CPEB4, CPT1A, CSDE1, CSGALNACT2, CSNK1A1, CTDSP1, CTNNB1, CUL4B, DALRD3, DDX19B, DHX9, DMXL2, DNAJB14, DNAJC11, DPP3, DPP7, DSG2, ECT2, EHMT1, EIF4H, ELMO2, ENTPD4, ENTPD6, ERBIN, ERGIC1, F8A3, FAM135A, FAM156B, FAM177A1, FASTK, FASTKD4, FBXL17, FBXW7, FEN1, FIGNL1, FPGS, GAS6, GET4, GGT1, GLE1, GRB2, GRIPAP1, H2BC18, H3C14, HERC3, HGSNAT, HIPK1, HLTF, HM13, HMBS, HNRNPK, HOXA10, HOXA9, HPCAL1, HSF1, HSH2D, HSPA4, HSPBP1, IDH1, IKZF1, IL6R, ILF3, ILRUN, IP6K2, IPPK, ITPRID2, JADE1, JAK1, KCMF1, KCTD3, KIAA0319L, KIAA0930, KIF5B, KITLG, KLHDC10, KMT2C, LARP1B, LLGL2, LRIF1, LY75, LYST, LYZ, MAGED2, MAP4K3, MAPK14, MARCHF3, MAX, MBD1, MCCC2, MEF2A, MLC1, MRI1, MRM2, NANP, NBPF14, NBPF3, NCAPH2, NCOA2, NEK7, NFATC2IP, NFKBIB, NFS1, NFX1, NFYA, NID1, NKIRAS2, NLN, NLRP3, NOC4L, NPEPPS, NUP37, NUP98, ODF2, OPA3, PALM2AKAP2, PARVB, PATZ1, PCNA, PDE7A, PDLIM7, PDXDC1, PEDS1, PGAM4, PHKB, PHYKPL, PKNOX1, PKP4, PLTP, POLR1A, PPM1A, PPP1CA, PRDM6, PRKDC, PRMT2, PRPF6, PSEN1, PUS1, PXMP4, PYROXD1, QKI, QSOX1, RAB27A, RABL2A, RAN, RASSF1, RASSF5, RB1, RBAK, RBL1, RBM12, RBM39, RBPJ, RCC1L, RCHY1, RELA, RET, RFC3, RMND5A, RNF11, RNF135, RNF19A, RNF4, RNPS1, RREB1, RRM2, SAMHD1, SBNO1, SDHA, SEC22C, SEC24B, SEH1L, SHC1, SHMT1, SIGIRR, SIRAL2, SLC25A36, SLC39A3, SLC39A6, SLC39A9, SLC3A2, SLC4A7, SLC67A1, SLCO3A1, SMG9, SON, SORD, SOS1, SPAG9, SPG7, SPN, SPPL2B, SPRING1, SPTBN1, SPTLC1, SQLE, ST3GAL1, SYNRG, TAGLN2, TAP2, TBC1D23, TBC1D5, TCF19, TCF20, TM9SF1, TMED10, TMEM168, TMEM203, TMEM259, TMEM64, TMOD3, TMUB2, TOP1MT, TPM4, TRIM14, TRIM37, TSC1, TSTD2, TUBB, TUBB6, TUBG1, TVP23B, TWF1, UBE2I, UBE2W, UBL7, UNC93B1, USP21, UTP14A, UTRN, VAC14, VARS1, VPS13C, WASHC2C, WDR47, WDR76, WRNIP1, WWOX, YME1L1, ZC3H11A, ZC3HAV1, ZNF274, ZNF326, ZNF589, ZNF761, ZRANB1

Column: mmc4.xlsx-Table_S4-Unnamed_81
Genes (284): ABHD17B, ACKR4, ACSL1, ACTR3, ADA2, ADD3, ADGRL3, AFTPH, AGPAT1, AGPAT5, AK4, ALOX5, ALOX5AP, AMY2A, ANAPC16, ANKDD1A, ANTXR1, ANXA4, AP4E1, ARID5B, ARL3, ARL6IP5, ASIC1, ASRGL1, ATG5, ATG9A, ATN1, ATP1B3, ATP5IF1, BLVRB, BTBD6, BUB3, C6orf120, CA11, CAPZA1, CARD6, CCDC25, CCDC34, CCDC69, CCL2, CCZ1, CD164, CD36, CENPH, CENPW, CHI3L1, CISD1, CLTC, CMYA5, CNOT8, CX3CR1, CYBB, CYP1B1, CYRIB, DCTN4, DENND6A, DIAPH3, DLAT, DNAAF2, DNAJC1, DNAL1, DNM1, DUSP8, EAF1, EIF3C, EMC10, ENOX2, EPHB1, ERGIC1, ERGIC2, EVI2A, F11R, FAM162A, FAM78A, FANCI, FARSB, FBXO4, FDPS, FGFR1OP2, FLI1, FNDC3A, FNIP2, FRG1, FUT8, FYTTD1, FZD6, GABARAP, GALNT1, GALNT3, GAS2L3, GCLC, GET3, GHRL, GLRX2, GNB5, GNG7, GTF3C6, GTPBP8, H2BC9, HACD4, HCFC2, HDAC4, HK3, HLA-C, HOXA10, HSD17B11, HSD17B7, HSPA4, ICA1, IDH3A, IER3IP1, IFI27L2, IFT25, ITGAM, ITGB7, JAZF1, KCNK12, KDM3A, KIZ, KPNA2, LDHB, LEPROTL1, LMNB1, LMO2, LRP5, LTB, MALT1, MAPKAP1, MCTS1, MDK, MED23, MEGF8, MIEN1, MIMS2, MRGPRX3, MSMO1, MSTO1, MTRES1, NAA16, NAP1L1, NIPBL, NLGN2, NR2C1, NRGN, NT5E, NUCKS1, NUDCD2, NXT2, OFD1, OSBPL8, OVGP1, PABIR2, PACS1, PALLD, PCDH20, PCYOX1L, PDE4D, PERP, PEX3, PHTF2, PICALM, PIK3AP1, PIK3C3, PIK3CG, PIP4K2B, PKM, PKN2, PLEKHO1, PNPLA8, POLD1, POLR2K, POLR3F, PRAM1, PRDM1, PRKCA, PSPC1, PTGES3, PTMA, PTPN22, PYROXD2, RAB11FIP1, RAD1, RAP1B, RBM7, RCBTB2, REV3L, RGMA, RGS2, RHOBTB3, RNASE6, RNASEH2B, RNF213, RPL14, RPL23, RPL27A, RPL7, RPLP1, RPS11, RPS23, RPS24, RPS28, RPS6KA3, SACM1L, SAMSN1, SAP30, SART3, SBDS, SEC24D, SEC31B, SEMA6A, SERINC3, SEZ6, SFI1, SFPQ, SGK3, SH3TC1, SLC25A37, SLC25A51, SLC2A3, SLC5A8, SMIM12, SMNDC1, SNAI3, SNAP23, SNRPN, SREK1, SRSF10, SRSF11, ST14, STARD3NL, SUCNR1, SUFU, SUMO2, SYAP1, SYNJ1, SYT15, TAF9, TAPT1, TIMM8B, TIMP2, TMEM167A, TMEM245, TMEM31, TMX3, TOGARAM1, TP53I3, TPBG, TRAPPC10, TRG, TRMT10C, TSLIG3A, TSR3, TUBA4A, TUBD1, TXNDC9, TXNL1, UBA6, UCP3, UQCRH, USP49, UTP3, VCF1, VKORC1, VPS50, WIPF1, WIPI1, WSB1, WSB2, YEATS4, YIPF5, YWHAG, ZBED8L, ZNF12, ZNF14, ZNF140, ZNF223, ZNF385A, ZNF486, ZNF600, ZNF75A, ZNF786, ZNF791, ZNF91, ZNF93

Column: mmc4.xlsx-Table_S4-Unnamed_82
Genes (234): ACBD5, ACTG1, ADGRL3, AGPAT2, AHCTF1, ALG1, AMFR, ANAPC1, ANKRD17, ANKRD36, AR, ARHGEF39, ARL4A, ARRDC4, ARSD, ASPSCR1, ATAD3B, ATP2A2, BANP, BCR, BMP2K, BMP8B, BRMS1L, C5orf24, CCAR2, CCDC15, CCM2, CCNT1, CCNYL1, CD151, CDC14B, CDK10, CDK11B, CDK5RAP1, CDK5RAP3, CELF1, CEP120, CKAP5, CLK3, CLSTN1, CNN2, CNOT4, COG8, CPEB4, CPT1A, CRK, CSDE1, CSNK1G3, CTNNB1, DALRD3, DDB1, DDX17, DHX37, DHX40, DHX9, DMXL2, DNAJB12, DNAJC11, DPP3, DPY19L3, DSG2, DSTYK, E2F5, EHMT1, EIF4H, ELF2, ELMO1, ELMO2, ENTPD6, FAM135A, FAM156B, FAM177A1, FASTKD4, FBXL17, FBXO11, FBXW7, FCGR2A, FOXP2, GAS6, GATD3, GET4, GGA1, GID4, GLE1, GNA12, GRB2, GRIPAP1, H3C14, HDLBP, HERC3, HGSNAT, HLTF, HSF1, HSPBP1, IL6R, ILF3, IPPK, ITPR1, KCMF1, KCNAB2, KIAA0319L, KIF23, KLHDC10, KMT2C, KNL1, LARP1B, LLGL2, LRIF1, LY75, LYST, MBTPS1, MDM4, MDN1, MED16, MLC1, MRAS, MRM2, MTNAP1, MYO19, NBPF14, NBPF3, NCAPH2, NFATC2IP, NFKBIB, NFX1, NFYA, NID1, NKD2, NLRP3, NOL6, NUP37, NUP98, ODF2, OPA3, PANK1, PARP10, PATZ1, PCK2, PDLIM7, PDPK1, PEDS1, PHC3, PHKB, PIK3CB, PIM3, PKP4, PPP2R3B, PRKDC, PRMT2, PRPF6, PTPN22, PXMP4, QKI, QSOX1, RAB27A, RABL2A, RAD21, RANBP3, RASSF5, RBL1, RELA, RET, RNF19A, RNF4, RP2, RPS6KC1, RRM2, SAMHD1, SBNO1, SDHA, SEC22C, SEC23A, SEC24B, SERPINB2, SHMT1, SIRAL2, SLC30A6, SLC35A2, SLC39A3, SLC39A6, SLC67A1, SLCO3A1, SMG9, SMPD4, SON, SOS1, SPAG9, SPG7, SPPL2B, SPRING1, SPTBN1, STK16, SYNRG, TAP2, TASP1, TBC1D5, TCF19, TCF20, TEX15, TGM4, THAP4, TM9SF1, TMEM168, TMEM259, TMUB2, TNRC6A, TOP1MT, TOR1AIP2, TPM4, TRADD, TSC1, TUBG1, TVP23B, TYMP, UBE2I, UNC93B1, USP22, USP42, VAC14, VARS1, VPS13C, VRK3, WDR47, WDR76, WRNIP1, ZC3H11A, ZC3H14, ZC3HAV1, ZCCHC7, ZNF174, ZNF274, ZNF3, ZNF589, ZRANB1

Column: mmc4.xlsx-Table_S4-Unnamed_83
Genes (269): ACKR4, ACOX2, ACP3, ACSL4, ACTN4, ACTR1B, ADA2, ADAP2, ADD3, ADORA3, AFTPH, AGPAT1, ALOX5AP, AMMECR1, AMY1B, AMY2A, ANTXR1, ANXA2, ANXA4, APBB1IP, ARID5B, ARL13B, ARL3, ATG13, ATN1, ATOSB, ATP6V1A, B4GALT1, BAIAP2, BCL6, BMP4, C1orf122, C6orf120, CA11, CAMK1D, CAPZA1, CARD6, CCDC25, CCDC88A, CCL2, CCR1, CD164, CD300A, CD36, CD53, CDC42EP4, CDH23, CILK1, CLDN7, CLEC3B, CNOT8, COL6A1, CPNE2, CTIF, CX3CR1, CXCR3, CYBB, CYBRD1, CYP1B1, DENND6A, DEPP1, DHRS3, DIAPH3, DNAL1, DNASE2, DNM1, DUSP8, EAF1, EID1, EIF1AY, EMC10, EPAS1, ETHE1, EVI2A, FAM162A, FBXO4, FCER1G, FGFR1OP2, FNIP2, FOXD4, FOXO1, FUCA1, FUT8, FYB1, FZD6, GABBR2, GALNT3, GAPT, GCLC, GHRL, GLIPR1, GNB4, GNB5, GNG7, GOLGA7, GPA33, GPC2, GXYLT1, HCFC2, HDAC4, HK3, ID1, IDI1, IER3IP1, IFI27L2, IFT52, IKZF1, ILK, IQGAP1, ITGAL, ITGAM, ITGB7, ITPR3, JAZF1, JUP, KBTBD7, KCNMB1, KDM3A, KDM4B, KIAA0319L, KIR2DL3, KIZ, KLF13, KLHL2, KMO, KPNA2, LATS2, LFNG, LIPT1, LMTK3, LPXN, LRATD2, LRRC17, LRRFIP2, LY96, MAFB, MALT1, MAPK7, MDK, MIMS2, MTURN, MYL9, MYO1E, MYOZ1, NAB1, NAP1L1, NCALD, NCF2, NCOR2, NEDD4L, NFATC3, NOXA1, NPTX1, NPTX2, NR2C1, NRGN, NT5E, NUDCD2, NXT2, OFD1, ORAI3, OSBPL8, PABIR2, PACS1, PALLD, PAPLN, PAQR8, PCDH20, PCED1B, PDE1B, PDLIM1, PERP, PGBD5, PKIB, PKN2, PLA2G15, PLCB2, PLEKHO1, PLSCR1, PLXDC2, PNPLA8, POGLUT1, PPFIA4, PPP1R12A, PPP1R13B, PPP1R14C, PRAM1, PRDM1, PTGS1, PTMA, PTPRO, PYROXD2, RAB11FIP1, RAB40B, RAB8A, RAD1, REV3L, RGMA, RGS18, RGS2, RNASE6, RPLP1, RPN2, SACM1L, SALL4, SAPCD2, SBDS, SCAMP5, SDC2, SEMA4B, SEMA6A, SEPTIN3, SETBP1, SFRP1, SFTPD, SGK3, SH3BGRL2, SH3TC1, SLA, SLC25A37, SLC27A5, SLC2A3, SLC43A2, SMIM12, SMPD1, SNAP23, SNX10, SOBP, SORT1, SSBP2, ST14, ST3GAL6, STARD3NL, SUCNR1, SUMO2, SUN2, SYNJ2BP, SYT15, TAF10, TAP2, TAPT1, TECPR1, TGFBI, TIMP2, TMEM167A, TMEM245, TMX3, TNFSF14, TOGARAM1, TRAPPC10, TRG, TRIM56, TUBA4A, UGDH, UQCRH, VCF1, VKORC1, VPS50, WIPF1, WSB1, WSB2, WWC3, XYLT1, YES1, YIPF5, ZCCHC24, ZNF385A, ZNF600, ZNF69

Column: mmc4.xlsx-Table_S4-Unnamed_84
Genes (318): AAK1, ABCC1, ABHD17B, ACBD5, ACOT2, ACTG1, AGAP4, AGPAT2, AGPS, AHCTF1, AKIRIN1, ALG1, ALKAL1, AMD1, ANAPC1, ANKRD17, APP, AR, ARID4B, ARL4A, ARMC10, ARSD, ASPSCR1, ATP1A1, ATRX, BANP, BCLAF1, BMP2K, BMP8A, BRD10, BRMS1L, CACUL1, CAPRIN1, CASP8, CASP9, CCAR2, CCDC15, CCNC, CCNT1, CCNYL1, CCT7, CD151, CD82, CDK11B, CDK5RAP3, CDK6, CELF1, CEP120, CERS1, CHMP6, CHRNA5, CKAP5, CLK3, CLSTN1, CLTCL1, CNNM2, COG8, CPEB4, CSDE1, CSGALNACT2, CSNK2A1, CTDSP1, CTNNB1, DALRD3, DBR1, DDB1, DDX17, DDX19B, DDX31, DDX47, DHODH, DHX9, DMXL2, DNAJB12, DNAJB14, DNAJC11, DPP7, DPY19L3, DTD2, DUSP6, DUSP7, ECT2, EHMT1, ELF2, ELMO2, ENTPD6, ERBIN, ERGIC1, EZH2, F8A3, FAF1, FAM156B, FAM91A1, FASTK, FASTKD4, FBXL17, FBXW7, FLAD1, FNTA, GART, GAS6, GATD3, GET4, GFM2, GGA1, GGT1, GLE1, GLUL, GNA12, GOLM2, GPHN, GPHRB, GRB2, GRIPAP1, HDAC9, HDLBP, HELB, HLTF, HMBS, HNRNPA1, HNRNPA3, HOXA9, HPCAL1, HSD11B1, HSF1, HSH2D, HSPA4, HSPBP1, HYAL2, IKZF1, IL6R, ILF3, ILRUN, INTS4, IPPK, IREB2, ITPRID2, JADE1, JAK1, KIAA0319L, KIAA1143, KITLG, KLF10, KLHDC10, KMT2C, KNL1, KRR1, LARP1B, LPCAT2, LRRC40, LY75, LYST, MAGED2, MANEA, MAP4K3, MARCHF3, MBD1, MBTPS1, MCCC2, MCRS1, MDFIC, MDM4, MDN1, MED16, MED27, MLC1, MRAS, MS4A3, MSRB3, MTNAP1, NAE1, NANP, NBPF14, NCAPH2, NCOA2, NF2, NFKBIB, NFRKB, NFS1, NFX1, NFYA, NID1, NIPAL2, NLN, NOC4L, NOL6, NOMO3, NSF, NUP35, NUP37, NUP50, NUP98, ODF2, OPA3, PAK2, PATZ1, PCGF6, PDE7A, PDLIM5, PDLIM7, PDPR, PEDS1, PGAM1, PGAM4, PHF1, PHKB, PIK3C2A, PIM3, PKP4, PLAA, PLEKHB2, PLTP, POLDIP3, POLR1A, PPP2R5C, PPP2R5D, PRDM6, PRIM2, PRKDC, PRMT2, PRPF6, PSMC4, PTPN22, PTPRC, PUS1, PXK, QKI, RAB27A, RANBP3, RASSF1, RASSF5, RBAK, RBM12, REEP3, RELA, RHEX, RNF11, RNF19A, RNF217, RPL9, RPS6KA3, RREB1, RXFP1, SAMHD1, SBNO1, SCAF11, SDHA, SEC22C, SEC24B, SEH1L, SETD3, SHC1, SKP2, SLC25A24, SLC30A6, SLC38A5, SLC39A3, SLC39A6, SLC3A2, SLC7A2, SMPD4, SOCS2, SON, SORCS2, SOS1, SPAG9, SPN, SPTBN1, SPTLC1, STAR, STT3B, SYNRG, TCAIM, TCF20, TCIRG1, THAP4, TMEM203, TMEM259, TMF1, TMUB2, TOP1MT, TRAPPC2, TRIM13, TRIM14, TRIM37, TRPM7, TSC1, TUBG1, TVP23B, UBA1, UBE2W, UNC93B1, USP21, USP22, UTP14A, UTRN, VAC14, VIRMA, VPS13C, VPS16, VRK3, WASHC2C, WDFY3, WDR1, WDR43, WDR5, WRNIP1, YME1L1, ZC3H11A, ZC3H14, ZC3HAV1, ZCCHC7, ZNF274, ZNF286A, ZNF326, ZNF510, ZNF644, ZNF761

Column: mmc4.xlsx-Table_S4-Unnamed_85
Genes (399): ABCB4, ABCD1, ABTB2, ACKR4, ACOX2, ACOX3, ADGRL1, ADRB2, AFF3, AFTPH, AK2, AK4, AKNA, AKR1C3, ALOX5, AMER1, AMY1B, AMY2A, ANOS1, ANTXR1, ANXA2, ANXA4, ANXA8L1, AOC1, AP4E1, ARHGDIA, ARHGEF3, ARID5B, ARMC8, ASIC1, ATF3, ATG9A, ATN1, ATP6V1C2, ATXN1, AVEN, BAMBI, BCAT1, BCL11A, BCL2, BCL6, BICDL1, BLOC1S5, BMP2, BMP4, BZW2, C1orf198, C6orf120, CACNA1E, CAMK1D, CAPN15, CAPZA1, CARD6, CASP7, CCL2, CCL23, CCND1, CCNK, CCR2, CD36, CENPH, CEP164, CERCAM, CGNL1, CHI3L1, CHRAC1, CLDND1, CLTA, CMYA5, CNKSR3, COL23A1, COL6A1, CPNE2, CRADD, CROT, CRTAP, CSF1R, CSNK1E, CX3CR1, CXCR3, CYBB, CYP1B1, CYP2S1, CYTH4, DCANP1, DDIT4L, DENND1A, DEPP1, DEXI, DHRS3, DIAPH3, DLGAP4, DNAAF2, DNAL1, DUSP4, DUSP5, DUSP8, E2F4, EAF1, EMC10, ENTREP3, EOMES, EPHB1, FAM117A, FAM20C, FAM78A, FBRSL1, FBXO46, FCGR1A, FCHO1, FHL2, FLOT1, FLT3, FLVCR2, FNIP2, FOSL1, FOXD4, FOXD4L1, FOXF2, FOXP4, FSCN1, FYB1, FYCO1, FZD6, GABBR2, GALNT3, GAS7, GATM, GBGT1, GBP4, GCNT1, GHRL, GLIPR2, GMPPB, GNB5, GNG7, GP9, GPC2, GPR18, GPR183, GRB10, GSTM1, H2AX, H2BC9, HARS1, HAVCR2, HDAC4, HECTD3, HGH1, HIC2, HIP1R, HIPK2, HK2, HK3, HLA-DRA, HMGN1, HOMER2, HYDIN, ICAM2, IDUA, IGF2BP2, IL12RB2, IL18RAP, IL1RN, IQGAP1, IQGAP2, ITGAL, ITGB7, JAZF1, JUP, KCNG1, KCNMB1, KIAA0319L, KIAA0930, KIR2DL3, KIZ, KLF2, KLHL30, L3MBTL3, LAMC1, LARP7, LDLRAD3, LEPROT, LFNG, LIAS, LIPT1, LLPH, LPAR1, LRFN3, LRRC8A, LTB, LYRM4, MAP1B, MAPKAP1, MARCKSL1, MARCO, ME1, ME3, MECR, MED25, MFSD12, MICU1, MPV17L2, MSC, MSMO1, MT1A, MT1F, MT1G, MT1X, MT2A, MTF1, MYL9, MYO1E, MYOF, MYOZ1, NAGPA, NAP1L1, NAPSA, NBEAL2, NCALD, NEDD4L, NFE2L1, NFIC, NFIX, NFKBIB, NKG7, NKX2-2, NPTX1, NREP, NRM, NRROS, NT5E, NTSR1, NUCB1, NUPR1, NXN, NXT2, OFD1, OLIG1, OLIG2, ONECUT2, PABPC4, PACS1, PAK4, PALLD, PANX2, PAPLN, PCDH20, PCNX3, PDE4D, PDLIM1, PERP, PIK3AP1, PLEKHA4, PLEKHH1, PLEKHM1, PLEKHO1, PLXNA3, PML, PNKD, PNO1, PNPO, POPDC3, POU2F2, PPARG, PPM1H, PPME1, PRAM1, PRDM1, PREX1, PRKCQ, PROSER2, PRR22, PSTPIP2, PTMA, PTPRO, PYGL, R3HDM2, RABGAP1L, RAD1, RAI14, RELL2, RFX8, RGMA, RGS16, RGS2, RHOB, RMND5B, RNASE3, RNASE6, RNF175, RPAP1, RPL14, RPL23, RPL27A, RPLP1, RPS6KA2, RRP12, RUNX1, S100P, SALL4, SDC2, SEC24D, SELENON, SEMA3A, SEMA4B, SEMA6A, SETBP1, SETD6, SEZ6, SFXN3, SH2D4A, SH3BGRL2, SH3TC1, SHISAL1, SIAH2, SIGMAR1, SINHCAF, SLC16A9, SLC23A2, SLC25A23, SLC25A37, SLC29A3, SLC29A4, SLC35B4, SLC35C1, SLC37A2, SLC38A7, SLC39A3, SLC45A4, SLC51A, SLC68A1, SLC7A5, SLC9A8, SLITRK5, SLPI, SMAD3, SMG7, SMIM12, SNAI1, SNAP23, SRSF7, ST6GAL1, ST7, STOX2, SUCNR1, SYNPO2, SYT15, TAP2, TBL1X, TBXAS1, TFG, TGIF2, TM9SF4, TMEM117, TMEM121B, TMEM167A, TMEM45A, TMT1B, TNFAIP3, TOX4, TPBG, TPK1, TPP1, TRG, TRHDE, TRIB1, TRIM56, TRMT10A, TRMT10C, TRMT61A, TSC22D3, TSPAN14, TSPYL5, TTLL4, TTYH3, TUBA4A, UBAC1, UBALD1, UGT3A2, UNKL, UTP3, VAC14, VCX, VIT, VPS50, WDR13, XPO6, XYLT1, YAE1, YIPF5, YJU2, YWHAB, ZBTB4, ZCCHC24, ZHX2, ZNF385A, ZNF600, ZNF91

Column: mmc4.xlsx-Table_S4-Unnamed_86
Genes (520): ABHD17B, ABHD2, ABHD3, ACAP2, ACBD5, ACOT2, ADGRL3, ADIPOR1, AFF1, AGAP4, AGFG1, AGPAT2, AHCTF1, AIDA, AIFM1, AKAP10, AKAP9, AKIRIN1, ALDOA, ALG1, AMACR, AMD1, AMFR, ANAPC1, ANG, ANKRA2, ANKRD17, ANKRD36, ANKRD46, APOBEC3B, AQP11, ARFIP1, ARHGAP30, ARID4A, ARID4B, ARIH1, ARL6IP6, ARMC10, ARSB, ARSD, ASB3, ASPSCR1, ATAD2, ATAD3B, ATE1, ATG4D, ATP11C, ATP13A3, ATP1A1, ATP2A2, ATP2B4, ATP2C1, ATRX, AZIN1, B3GNT2, BANP, BIRC2, BRMS1L, BROX, BRWD1, BTBD1, C19orf12, C3orf38, C5orf34, CACUL1, CACYBP, CAPRIN1, CARF, CASP8, CASP9, CCDC15, CCDC171, CCM2, CCNC, CCNT1, CCT6A, CCT7, CD151, CD82, CDC42, CDC42SE2, CDCA2, CDK10, CDK11B, CDK2, CDK5RAP3, CDK8, CDKN2C, CDKN2D, CENPO, CEP120, CEP170, CEP76, CEPT1, CERT1, CHMP6, CHTF8, CKAP2, CKAP5, CLASP2, CLCN5, CLK3, CLSTN1, CNIH1, CNNM2, CNOT4, COG8, COQ6, CPEB4, CRK, CRY1, CSDE1, CSGALNACT2, CSNK1G3, CSNK2A3, CTBP1, CTDSP1, CTDSPL2, CTNNB1, CTTNBP2NL, CUL4B, CXCR4, CYP20A1, DALRD3, DBR1, DCAF6, DCK, DCPH1, DDB1, DDX17, DDX19B, DDX52, DEPDC1B, DHX9, DIDO1, DMXL2, DNAJB12, DNAJB14, DNAJC11, DONSON, DPH2, DPP3, DPY19L3, DPY19L4, DSTYK, DUSP10, ECD, ECT2, EHMT1, EIF4H, ELF2, ELMO1, ELMO2, ELMOD2, ENPP4, ENTPD4, ENTPD6, EPG5, ERBIN, ERLIN2, ERO1B, EZH2, F8A3, FAF1, FAM156B, FAM177A1, FAM91A1, FASTK, FASTKD4, FBXL17, FBXO11, FBXO3, FBXO7, FBXW7, FEN1, FIGNL1, FKBP9, FNTA, FOXP2, FPGS, FXR1, GALK2, GAS6, GATD3, GET4, GFM2, GGT1, GID4, GLE1, GMCL1, GOLM1, GPHN, GPHRB, GRB2, GRIPAP1, HABP4, HDAC9, HELB, HERC3, HGSNAT, HIF1A, HIPK3, HLTF, HM13, HNRNPM, HOXA9, HP1BP3, HPCAL1, HPS3, HSPBP1, HSPD1, HYCC1, HYCC2, IFT38, IL11RA, ILF3, ILRUN, ING5, INTS4, IP6K2, IPPK, IREB2, ITGAV, ITGB1, ITPRID2, JADE1, JAK1, KCTD3, KIAA0319L, KIAA0930, KIF16B, KIF23, KIF5B, KLF10, KLHDC10, KMT2C, KNL1, KRR1, LARP1B, LIMK2, LIMS1, LIN7B, LLGL2, LMAN1, LMBRD2, LPCAT2, LRIF1, LRRC1, LRRC40, LSM11, LSM12, LTN1, LYPLA1, LYST, MANEA, MAP4K3, MAPK14, MARCHF3, MBTPS1, MBTPS2, MCCC2, MCL1, MCM7, MDFIC, MDM4, MDN1, MED23, MED27, MEST, MFN1, MGAT2, MLC1, MOB4, MORC3, MRFAP1L1, MRM2, MTNAP1, NANP, NBPF14, NBR1, NCAPH2, NCOA2, NEDD1, NEK2, NEK4, NEK7, NF2, NFAT5, NFATC2IP, NFS1, NFX1, NFYA, NHLRC2, NIPA2, NIPAL2, NLRP3, NOL6, NOMO2, NOMO3, NPEPPS, NSF, NUDT6, NUF2, NUP37, NUP50, NUS1, ODF2, OPA3, OPN3, PAK2, PALM2AKAP2, PARVB, PATZ1, PBK, PCGF6, PCNA, PDLIM5, PDPK1, PDXDC1, PEDS1, PGAM1, PGAM4, PHF1, PIAS2, PIM3, PIP4P2, PKNOX1, PKP4, PLAA, POLDIP3, POLR2M, PPFIA1, PPM1A, PPM1G, PPP1CA, PPP2CB, PPP2R2D, PPP2R3B, PPP2R5C, PPP2R5D, PPP4R3A, PRDM2, PRG2, PRIM2, PRKDC, PRMT2, PRPF6, PSEN1, PSMC4, PTPN22, PTPRC, PXMP4, QKI, RAB18, RAB27A, RAD21, RALGAPB, RANBP3, RAP1A, RAP1GDS1, RASSF5, RB1, RBBP8, RBL1, RBM12, RBM39, RDX, RFC3, RFESD, RMDN1, RNF11, RNF135, RNF4, RP2, RPS6KA3, RXFP1, S100PBP, SAMHD1, SAMTOR, SBNO1, SCAF11, SCP2, SDHA, SEC22C, SEC23A, SEH1L, SEPTIN8, SETD3, SF3B1, SGO1, SHC1, SHMT1, SIGIRR, SIKE1, SKP2, SLC25A24, SLC25A3, SLC25A36, SLC25A40, SLC2A13, SLC30A5, SLC30A6, SLC39A3, SLC39A6, SLC39A9, SLC3A2, SLC49A4, SLC4A7, SLC67A1, SMC4, SMPD4, SNX12, SOCS2, SON, SOS1, SOS2, SPAG1, SPAG9, SPCS3, SPG7, SPRING1, SPTBN1, SPTLC1, SREK1IP1, STT3B, SYCE2, SYNRG, SYPL1, TAF9B, TBC1D23, TCAIM, TCEA1, TCF19, TCP1, TFDP2, THAP7, TLR1, TM9SF1, TMEM168, TMEM203, TMEM259, TMEM38B, TMEM87B, TMF1, TMLHE, TMOD3, TMPO, TMTC3, TMUB2, TOP1, TOP1MT, TOR1AIP2, TP53INP1, TPST2, TRAPPC13, TRIM23, TRIM37, TRPM7, TSC1, TUBB, TUBB6, TUBG1, TVP23B, TVP23C, TWF1, TXNDC5, UBA1, UBE2I, UBE2W, UBE2Z, UBL7, UFL1, UNC45A, UNC93B1, UQCC1, USP1, USP21, USP22, USP4, UTRN, VAC14, VARS1, VHL, VIRMA, VPS13C, VPS16, VRK3, WASHC2C, WDFY3, WDR1, WDR43, WDR47, WDR76, WRNIP1, WSB1, WWOX, YME1L1, YTHDC1, YWHAE, ZC3H11A, ZC3H14, ZC3HAV1, ZFAND6, ZFX, ZFYVE1, ZMAT3, ZNF174, ZNF274, ZNF286A, ZNF292, ZNF3, ZNF326, ZNF510, ZNF567, ZNF641, ZNF644, ZNF761, ZNG1A, ZRANB1, ZWINT

Column: mmc4.xlsx-Table_S4-Unnamed_87
Genes (158): ACKR4, ACOX2, ACSL4, ADA2, ADORA3, AGPAT1, ALOX5, ALOX5AP, AMER1, AMY1B, AMY2A, ANOS1, ANXA2, APBB1IP, ARHGEF3, ARID5B, ATN1, ATOSB, ATP13A2, ATP5MK, BAIAP2, BCL6, BEGAIN, CA11, CAMK1D, CCL2, CCND1, CCR1, CD36, CEP250, CHFR, CMYA5, COL6A1, COL7A1, CPNE2, CTIF, CTSS, CYBB, CYP1B1, DAAM1, DCTN1, DHRS3, DMWD, DNAL1, DUSP8, ELL2, ELMO1, EOMES, FBXO11, FBXO46, FCHO1, FMOD, FNIP2, FOXD4, FOXO1, FXYD5, FYB1, FYTTD1, FZD6, GABBR2, GHRL, GNG7, GPA33, H2BC12, HAVCR2, HMOX1, HPSE, ID1, IKZF1, IL18RAP, ITGAL, ITGAM, ITGB7, JAZF1, JUP, KCND1, KCNMB1, KIR2DL3, LATS2, LFNG, LIPT1, LRFN3, LRRC47, LY96, MAFB, MALT1, MAP3K7CL, MAPK1, MAPK7, MDK, MTMR11, MYO1E, MYOZ1, NARS1, NBEAL2, NFE2, NFKBIB, NIN, NOXA1, NPTX1, NR3C1, NRGN, NT5E, OLIG1, PALLD, PCBD2, PCDH20, PCED1B, PLCB2, PLEKHA4, PLEKHO1, PLXNA3, PPARD, PPARG, PPFIA4, PPP1R13B, PPP1R14C, PRAM1, PRDM1, PRR22, PTPRO, PTTG1, PYGL, PYROXD2, RBM7, RGS16, RGS2, RNASE6, RNF166, RPL34, RPS6KA2, SALL4, SEMA3A, SEMA4B, SETBP1, SEZ6, SH3TC1, SIN3B, SKIDA1, SLC23A2, SLC38A7, SLC45A3, SLC45A4, SNAI1, ST8SIA4, SUCNR1, TAF13, TAP2, TDRD3, TNFSF14, TRAK2, ULBP2, VPS9D1, WWC3, ZCCHC24, ZNF219, ZNF385A, ZNF594

Column: mmc4.xlsx-Table_S4-Unnamed_88
Genes (415): ABHD17B, ABRAXAS1, ACSL3, ACSL5, ACTG1, AFF1, AGAP4, AGFG1, AGPAT2, AIDA, AIFM1, AKAP9, AKIRIN1, ALG1, AMACR, AMD1, ANAPC1, ANKRD17, ANKRD36B, APP, AR, ARHGAP30, ARID4B, ARMC10, ARRDC4, ARSB, ARSD, ASB3, ASPSCR1, ASS1, ATAD3B, ATF4, ATP13A3, ATP1A1, ATP2C1, ATRX, B3GNT2, BANP, BIRC2, BMP2K, BRD10, BRI3BP, BRMS1, BTBD1, CAPRIN1, CARNMT1, CASP9, CCAR2, CCDC137, CCDC15, CCM2, CCNC, CCNT1, CCT6A, CCT7, CD151, CD82, CDC42SE2, CDK10, CDK11B, CDK2, CDK5RAP1, CDK5RAP3, CDKAL1, CDKN2C, CDV3, CEP120, CEP170, CEPT1, CFAP298, CHMP6, CHRNA5, CHTF8, CKAP5, CLK3, CLSTN1, CNIH1, CNN2, CNNM2, CNOT4, CNOT9, COG8, CRK, CRTAP, CSGALNACT2, CSTF1, CTBP1, CTDSP1, CTNNB1, CXCR4, DALRD3, DBR1, DCAF6, DDB1, DDX17, DDX19B, DHX37, DHX40, DHX9, DMXL2, DNAJB12, DNAJB14, DNAJC11, DOK2, DONSON, DPAGT1, DPH2, DPP3, DPP7, DSTYK, DUSP6, ECD, EHMT1, EIF4H, ELMO2, ENTPD6, ERBIN, ERGIC1, ERI2, ERLIN2, ERO1B, EZH2, F8A3, FAF1, FAM135A, FAM156B, FASTK, FASTKD4, FBXL17, FBXO7, FBXO9, FBXW7, FCGR2A, FKBP9, FNTA, FOXP2, FPGS, GATD3, GET4, GFM2, GGT1, GID4, GLE1, GLUL, GOLM2, GPHN, GPHRB, GRB2, GRIPAP1, H2BC18, HACD3, HDAC9, HERC3, HIF1A, HIPK3, HLTF, HM13, HMBS, HNRNPK, HNRNPM, HOXA10, HPCAL1, HPS3, HSF1, HSH2D, HSPBP1, HTRA2, IKZF1, IL6R, ILF3, ILRUN, INTS4, IP6K2, IPPK, IREB2, ISG20L2, ITGA4, ITPRID2, JADE1, JAK1, KCNN2, KIAA0319L, KIAA0930, KIAA1143, KIF23, KIF5B, KITLG, KLHDC10, KMT2C, KNL1, KRR1, LAIR1, LARP1B, LIMK2, LMAN1, LRIF1, LRRC40, LSM12, LY75, LYST, MAEA, MAGED2, MANEA, MAP4K3, MAPKAP1, MARCHF3, MAX, MBTPS1, MCCC2, MCM7, MCRS1, MDFIC, MDM4, MDN1, MED16, MED27, MEST, MGAT2, MGAT4B, MLC1, MRM2, MS4A3, MSMO1, MTNAP1, MXI1, MYO19, NAE1, NBPF3, NCAPH2, NCOA2, NEDD1, NEK7, NFATC2IP, NFKBIB, NFS1, NFX1, NFYA, NID1, NIPAL2, NOL6, NOMO2, NOMO3, NSF, NUP37, NUP50, ODF2, OGFOD1, ONECUT2, OPA3, PAK2, PALM2AKAP2, PATZ1, PCGF6, PDE7A, PDLIM5, PDPK1, PDXDC1, PEDS1, PGAM1, PGAM4, PHKB, PIK3C2A, PIK3CB, PIM3, PKP4, PLEKHB2, POLDIP3, POLR2M, PPM1G, PPP2CB, PPP2R2D, PPP2R3B, PPP2R5D, PPP4R2, PRDM6, PRIM2, PRKDC, PRMT2, PRPF6, PSMC4, PTPN22, PTPRC, PYROXD1, QKI, RAD21, RAE1, RASSF5, RB1, RBAK, RBBP8, RBL1, RBM12, RCC1L, REEP3, RET, RIF1, RNF19A, RNF4, RNPS1, RPS6KA3, RXFP1, SAMHD1, SBNO1, SCAF11, SCAMP1, SDHA, SEC22C, SEH1L, SERPINB2, SETD3, SHC1, SIGIRR, SKP2, SLC25A24, SLC25A3, SLC25A40, SLC30A6, SLC35A2, SLC39A3, SLC39A6, SLC39A9, SLC3A2, SLC4A7, SMPD4, SNAP23, SNX12, SNX5, SON, SORD, SOS1, SPAG9, SPG7, SPRING1, SPTBN1, SPTLC1, SREK1IP1, ST3GAL1, STAR, SWAP70, SYNRG, SYPL1, TBC1D23, TBC1D5, TCEA1, TCF19, TCF20, TCTN3, TEX15, TFG, THAP4, THAP7, TM9SF1, TMEM168, TMEM203, TMEM259, TMF1, TMOD3, TMPO, TMUB2, TOP1MT, TPM3, TRAPPC2, TRIM61, TRMT2A, TRPM7, TRUB1, TSC1, TUBB, TUBB6, TUBG1, TVP23C, TWF1, TWSG1, TXLNG, UBA1, UBE2I, UBE2Z, UBXN7, UGP2, UNC45A, UNC93B1, UQCC1, USP22, USP32, USP4, UTP14A, UTRN, VAC14, VARS1, VIRMA, VPS13C, VPS16, VRK3, WASHC2C, WDFY3, WDR1, WDR43, WDR47, WDR5, WRNIP1, YME1L1, ZC3H14, ZC3HAV1, ZNF174, ZNF274, ZNF286A, ZNF292, ZNF3, ZNF326, ZNF567, ZNF644, ZNF761, ZNF93, ZNG1A, ZWINT

Column: mmc4.xlsx-Table_S4-Unnamed_89
Genes (294): ABCB4, ABCC6, ABCD1, ACP3, ADA2, ADAMTSL4, ADAP2, ADCY6, ADD3, ADGRG5, ADGRL1, ADORA3, AK4, AKAP7, ALKBH8, ALOX5, ALOX5AP, ANOS1, ANTXR1, ANXA1, ANXA2, APOE, ARHGEF10, ARHGEF16, ARHGEF3, ARID5B, ASB7, ASIC1, ATG2A, ATG5, ATN1, ATP13A2, BAIAP2, BAMBI, BCL6, BEGAIN, BLNK, CBLB, CCDC102A, CCDC50, CCL2, CCND1, CCNG1, CD300A, CD36, CD53, CD83, CD9, CGNL1, CHCHD3, CHD7, CHI3L1, CMYA5, COL6A1, CORO1C, COX7C, COXFA4, CPEB3, CRYGS, CSTA, CTIF, CYBB, CYP1B1, DDIT4, DDX10, DEPP1, DHRS12, DIAPH3, DIPK1B, DLGAP4, DMWD, DNAJC22, DNAL1, DNM1, DR1, DSE, DUSP2, DUSP8, DUT, EFNA4, ELAVL1, EMC10, EOMES, EPAS1, EPHB1, ERGIC2, EVI2A, EXOSC5, FBRSL1, FBXL20, FBXO46, FCHO1, FGR, FHL2, FMOD, FNBP1L, FNIP2, FOXD4, FOXO1, FOXO4, FUCA1, FZD6, GABBR2, GALNT1, GANAB, GCLC, GET3, GIMAP8, GLIPR1, GLS, GNPDA1, GPA33, GPR160, GPX7, GTF2IRD1, HACD2, HBEGF, HIP1R, HIPK2, HK3, HRH1, HSDL2, ID1, IKZF1, INAVA, ITGAM, ITGB1BP2, ITGB7, ITSN1, JAZF1, KDM4B, KLHL30, KLHL6, KPNA2, KXD1, LATS2, LFNG, LGR4, LHFPL2, LIMK2, LIPT1, LPAR4, LRFN3, LRRC17, LY96, MALT1, MAMDC4, MAP2K1, MAP4K5, MAP7, MAPK1, MAPK7, MARCHF5, MARCKSL1, MATN2, MDK, MED8, METRN, METRNL, MICALL1, MLXIPL, MMUT, MTMR9, MXI1, MYL9, MYO1E, MYOZ1, NCKAP5L, NCOA3, NEK6, NETO2, NFE2, NFIL3, NFYC, NIBAN2, NIPA1, NOL9, NOXA1, NPTX1, NR2F6, NT5E, OFD1, OLIG1, PAFAH2, PALLD, PALS1, PANX1, PANX2, PAPLN, PCDH20, PCED1B, PDLIM1, PDS5B, PHF12, PHF23, PICALM, PKM, PLA2G4A, PLCB2, PLEK, PLEKHO1, PLXNB1, POLM, PPARD, PPFIA4, PPP1R13B, PPP6R3, PRAM1, PRDM1, PREPL, PRR22, PSEN2, PTPN9, PTPRO, RAB40C, RGS16, RNASE6, RNF141, RPL14, RPL34, RTN4, RUNX1, RWDD4, S100A8, SALL4, SBDS, SEMA3A, SEZ6, SFRP1, SH2D4A, SH3BGRL2, SH3BP1, SH3TC1, SIAE, SIN3B, SLC35C1, SLC37A2, SLC39A11, SLC43A2, SLC45A3, SLC45A4, SLC49A4, SLC7A7, SNAI3, SNAP23, STAT1, STAU1, STK11IP, STRN4, SUCNR1, SYNJ2BP, TAP2, TAPT1, TBC1D1, TECPR1, TESK1, TGFBR2, THBD, TIMM17A, TMEM126B, TMEM245, TMEM79, TNFRSF10A, TNFRSF1B, TNFSF14, TOB2, TRIB1, TXNDC17, UBAC1, UBALD1, UBE2G1, UBFD1, UBTD1, USP14, USP47, UTP3, VDAC2, VPS50, VPS9D1, VSIG4, WARS1, WDR44, WDR81, WWC3, XIAP, XK, YIPF5, ZCCHC24, ZNF219, ZNF385A, ZNF395, ZNF467, ZNF594, ZNF609
